Source: Rummagene, which extracts columns of genes from supplementary tables. Genes are given as human symbols even where the study used another organism, and not in the table's order.

Genes (3): EXOSC2, EXOSC9, EXOSC10
Column: 41598_2020_71530_MOESM1_ESM.docx-5-SNP_name
Caption: we identified four Y. pestis-positive individuals using MALT in BlastN mode (Table 1 and **S1**)  Supplementary Information

Paper: PMC7471286
